Paper: PMC10853999 (part 1 of 2)
Source: Rummagene, which extracts columns of genes from supplementary tables. Genes are given as human symbols even where the study used another organism, and not in the table's order.

Column: Table_1.xlsx-Cont_vs_24h_HuT102-Unnamed_1
Genes (1343): HDAC2, USP46, POLD4, SH2B2, FLVCR2, VAV2, HSPH1, SVIP, PCDHGC5, AIRIM, SYT8, PHF21A, SYT1, TASOR2, ADI1, E2F3, SKA2, OBSL1, ZNF326, SYCE3, MFAP3L, NOL11, FAHD2A, OR3A3, MRPL20, WASF1, HAUS3, IKBKB, FAM111B, ITGA9, SLC39A14, SGO1, FEN1, CAMTA1, LYRM9, UTP20, POU3F3, MSTO1, ADAT1, LCTL, MRPL1, CDR2, STK17B, MGAT3, ERI1, SERPING1, TIMM17A, CBLB, GRK5, ZMYND12, PRR5, ATG10, KLRG1, OGA, ILKAP, METTL27, STX1A, SLC35B1, PPP6C, TBC1D3C, GPR20, CFI, HSD11B1L, SLC2A6, DYSF, KLHL6, LTV1, CDK2AP1, POLI, CTSE, RASSF4, CD109, CXCR5, GIMAP1, ID1, MVP, GIT2, NDUFC2, SCAF11, CD83, LBH, PAQR3, AGER, SEH1L, FBXL8, RTN2, POU3F1, AKR1C1, SLC25A33, FBRSL1, PPP2R5B, HNRNPU, DHDH, ADCY7, PTAFR, OSGEP, VPS53, METRNL, G0S2, ZNF316, AOAH, TMPO, OR6K2, BTBD2, DNAJC3, TNIP3, SLC22A11, TNFRSF11A, SLC26A6, FBXO32, TRIM36, MITF, UBQLN1, HDAC10, ZNF618, FOXO1, ADGRD1, STING1, ORAI3, OTOGL, COL27A1, LZTS3, TMEM229B, CFAP263, RBM15B, TST, DAG1, PRDM1, DNAH6, TSC22D2, EOMES, SEL1L, NCF1, PABPC1L, LARP4, ZMYM2, CHD2, KCNK5, TSN, OSMR, SURF2, POLR3B, NDUFAF4, LDHD, CSKMT, TCOF1, LUC7L3, ZNF224, HIGD1A, CCT6A, KPNA7, BCL2L1, NCOA5, UVSSA, IL1RAP, TMPRSS6, BCL2A1, ATP8B4, RRP36, TNNC1, PKD2, MAPT, PCBP3, RPL27A, SFXN2, DKC1, CYTIP, PLXNB3, TRIM24, PDIA3, FBXO36, RABGGTB, C11orf71, SH2D3C, BCAT1, DHX58, CCNE2, FAM228B, TNFRSF10D, UQCRB, GFM1, RIOX1, C2orf92, MAB21L4, TFRC, PRPF40B, HOMER1, SLC1A3, CYCS, SNTB1, ARPC4-TTLL3, IL13, CTBP2, CCND3, IL6, CDH23, MFSD12, ADAMTS13, HYOU1, C19orf38, PDIA2, MYO15A, NKIRAS1, ZC3H14, AHSA1, NNAT, SH3RF2, MOB3B, ELK3, NFATC1, NDUFAF6, CDC42EP2, HSPA4, RNF112, VGF, OR10C1, RAB9B, TMC6, ENPP2, FRMD4B, PNN, AFG2A, PCSK4, GTF2IRD1, CMTM6, CNTRL, SLC48A1, BBS4, TRMT10A, LPAR2, CXorf65, HCFC1R1, PLEKHN1, MCM10, CCDC191, HMGB3, FES, IL10RB, ZBED2, RRM2, MREG, UBE3A, TMEM8B, ARF3, SAR1B, AIMP2, NME9, LUZP1, NEK6, FOXN4, SLC5A6, B4GALNT1, STXBP5, CIBAR1, PGPEP1L, NABP1, RPUSD1, TSR2, PUSL1, EDN2, UBIAD1, MIA, ABCC4, TOMM40, ADGRB2, PURG, RCC1, POLR3K, THNSL1, DNAJC4, SLC44A2, STEAP3, CDK5R1, RPS4X, RNF213, IBA57, DPEP1, CHAC2, PAN2, ENTPD7, EMP1, SELENOI, TRAF1, FRMD3, MOSPD3, EXOSC4, WDR62, PLAT, PTCD3, RFK, GALNT7, METTL21A, GMNN, MZF1, PSME3, NAA38, VAPA, PER1, LPAR6, ANXA11, RAP1GAP, LGR4, LEMD1, CXCL9, MFSD2A, TUBB8, PARP3, HBP1, TLCD1, ZNF614, SPON2, C1QTNF12, FAM222A, RTN4R, SLBP, TENT5C, TRAPPC10, PRRT2, MR1, RCAN2, GINS3, FAXC, CCNQ, SAP25, DHRS2, ENO3, GPATCH2, GREB1, TCEA2, TSC22D3, AMMECR1, HSF4, THRA, CNTNAP5, HMGCS1, MICAL1, UTP18, PEX5L, LOXL3, TMEM244, EARS2, ITGB2, FKBP5, HELZ2, EHHADH, RDM1, FAM13A, SFXN3, EHF, MARS2, DNAJB6, ACVR1C, CCDC85A, AHCYL2, CLSPN, DNAJC10, PUM3, FIRRM, TREM1, COL16A1, ACAD10, TGFBI, LYZL1, TEK, CIMAP1B, ETF1, IL7, PTPRM, SLC22A15, TRIM38, ICA1, MAST4, CBFA2T2, TSPAN9, LMNTD2, PLIN5, PDGFRB, TMEM97, TDG, U2AF1L4, B3GALT6, PTPRH, SAXO6, UPP1, KRAS, LDLRAP1, MEF2D, HMBOX1, WTAP, CCL20, PTPRK, SYNCRIP, AHRR, CCL3, CLEC3B, PNO1, ADNP2, USH2A, TNPO1, MT-ND2, TSLIG3C, TRNT1, ARAP3, IL18R1, TMEM33, KCNH2, FAM120C, DYNLT1, STMN1, TMEM165, OR52N4, RUNX1, BOP1, HIPK2, SRPRB, CCL3L3, PTGIR, INSIG1, ZNF362, NCR1, SUV39H2, ATAD3A, ITK, SERPINF1, UBE2E3, EXD3, MMP24OS, PANX2, CEP152, CDC14C, BACH2, PPM1M, UCN2, SMKR1, FOS, GOLM1, PIGZ, ARVCF, GINS4, UTP15, P2RX5, GLI4, SERPINI1, CCDC3, PEA15, GPRASP3, OR4D6, MYO1G, KIAA1217, COMP, SLC67A1, ABTB2, DUSP16, UAP1L1, NOP2, ATG16L2, GON7, SLC16A7, MYLIP, LOC728392, CBX7, GMFG, SPTBN4, HBEGF, LRATD1, SGSH, SCARA5, HSPA4L, TIMM8B, MAPRE3, SPC25, ERVMER34-1, MST1, ZFP36, THAP2, ITGAL, ODC1, TUBB2A, PDE4D, NKG7, PPP2R5C, TFPI, ITPKB, CHKA, FANCE, ZFYVE28, PHLPP2, MAGIX, DCBLD2, SPRED1, FOXK2, GZMB, NPAT, MYH7B, MBNL2, SMARCD3, ATP2B2, TENM2, G3BP1, LY96, MYBL1, ANG, TCP1, SEC16B, IL1R2, HDC, ZC3H8, ALDOC, RAB5IF, DSCAML1, NRIP1, GBP2, SPARCL1, BCAR3, DDHD2, ICAM3, ITGAX, DOCK10, AFMID, LYSMD2, UNC5CL, JPH2, ANK1, TAGLN, ATAD3B, FJX1, TRIO, ZNF286A, CABP1, ASPH, TNPO2, LRR1, HIVEP3, ANKRD36B, ARHGAP19, CCDC88B, SLC25A27, DNAJB1, NANP, SPATA33, TIPIN, EVL, RBM19, FAR1, OSCAR, PIP5KL1, PLAUR, FUBP1, BLZF1, RSPH3, ABLIM2, CEND1, CSE1L, SIRAL1, LGALS2, CCL1, TSFM, AKNA, RAB7B, MPV17L2, RWDD4, CISD1, FXN, MAP3K20, TTYH2, UBE4B, DAAM1, TSPAN4, TARDBP, FGFBP3, JADE1, P4HA1, SFMBT1, REEP6, PSMC4, TIMM8A, PTPRD, SEMA3B, LAPTM5, ZNF594, TTC21A, SOAT1, THBS3, EPOP, SYTL2, STIMATE, REC8, ATP9B, PRAG1, TUBB, IFT140, PKP3, PDE4B, PHYKPL, RBM38, SMIM13, PCOLCE, ARID5B, GPR37L1, MUC1, PRDM8, RALGAPA2, SEC23IP, CLU, BLK, ADCK1, TBC1D3B, PTPRC, SYTL3, GSTA4, PTPRN, YES1, COL7A1, DBT, PDSS1, SLC25A23, SLC25A44, TMEM158, PJVK, DIDO1, TTC34, SLC36A1, H3C15, SLC4A8, PFKFB4, MON2, GCSAM, A2M, GAR1, CAMK2B, ZFY, GRIN2A, ALDH4A1, ZDHHC17, CC2D2A, KPNA4, C2CD2, TMCC2, METTL1, NFKB1, NAV2, TRERF1, CR2, TNNI2, BMP2K, PCNA, CRIP1, MSI2, RASL10A, USP36, RNASE4, TFAM, THBS4, CHUK, EIF3J, NRN1, NOP16, LAT, CIMAP1C, MTNR1B, FLOT1, SH2D6, PPM1F, CCDC121, RASGRP4, LRP1, CCDC86, NMNAT2, KCTD3, POLR3H, CARD6, QTGAL, LEPROT, ANXA2R, CCDC146, CCN5, HSD17B7, MXI1, CRK, PAQR6, CD274, TMEM239, WHRN, DHRS1, SPAG4, CGREF1, TMOD1, VWA5A, C1QTNF6, ING4, ZNF202, TET2, TUB, IL7R, ARHGEF17, PRR5-ARHGAP8, EPS8L2, GTPBP2, NTRK2, ARHGEF35, CEBPB, ABHD3, CPXM1, SRM, CDC45, BIK, GUCY1A2, CTSK, DAB2IP, SEMA4B, GSTM2, LRWD1, S100A16, UBTF, TNFSF14, GPR183, SYNPO, WIPF1, INSIG2, DGCR8, NLRP1, P2RX7, MROH1, CLOCK, GCH1, DNLZ, QRSL1, UTP14A, ALDH6A1, CDC25A, FDCSP, TTC28, ZNF578, YPEL2, MICAL2, IL31RA, GOLGA8A, SPOCD1, ZFHX3, NINJ2, SPATA31E1, KCNK10, CXCL3, ALG13, MRM1, MTSS1, RXYLT1, TELO2, RABEPK, GCNT1, SLC25A35, RAB26, DRD2, VASN, CBX2, MAP7D3, ABCD3, TMEM51, SENP7, GSDMB, MCMBP, PDE2A, RPS26, DCSTAMP, IPCEF1, MBP, XYLT2, TMEM217, MYBPC2, PLAG1, R3HDM2, CDC42EP4, MYO7A, GHRHR, AGAP3, TSPOAP1, CACNA1C, TEX30, ZMPSTE24, PTK6, HMGCR, PABIR3, FANCD2, DMBX1, MAVS, WDR89, SIRAL2, PLEKHH3, RMI1, GPR84, LRRC59, SELPLG, IL6ST, C4BPA, POP1, SPAG1, SZRD1, KIF5A, STARD4, RTN3, ZNF367, GPNMB, RRS1, DDIAS, CCDC117, RPP30, XRCC3, ZNF532, HSPE1, PLIN4, CSRNP1, MRC2, DCLRE1B, IFITM10, UTRN, TRPC1, IL27, SLC27A4, RRP1B, GXYLT1, ITGA3, SH3TC1, HILPDA, PPRC1, TRIM6, TAL2, KRTAP19-5, SREBF1, MYO18B, AMOTL2, MCRIP1, ISLR2, SLC37A1, SAMD10, C8G, MGAT2, STIP1, LCMT2, SOCS2, TP53RK, PIGW, NACC2, JMY, KRT86, EHD1, TNF, LRRC27, ATP2B4, TNS1, FLVCR1, DDIT4, TMPRSS9, ZBTB8A, KBTBD8, KRTCAP3, PRPF19, GEMIN8, MYCBPAP, BCKDHA, ORAI1, ZNF280B, TNFAIP2, TLE6, SLC2A3, ZFP42, TMEM170B, COA7, JAG1, CFAP45, RANBP1, SURF6, HSPA1A, SLC6A4, ABCA2, EIF2B3, CTBS, MUSK, PLEKHA5, FAM53C, LARGE1, EXO1, CLCN5, BRI3, LSR, LAT2, PRSS53, CKB, BICC1, HNRNPM, MYOM1, TPTE, OVOL1, BCL11A, ZBTB21, OASL, LOC728743, B3GNT9, SLC43A2, RDH5, HDAC6, HEMK1, LMTK3, FAM229A, NUCLEOLIN, ELOB, TNFSF12, S100A14, IRF9, GPR15, FLT3, ARHGEF10L, CATSPERZ, SACS, SKA3, DIS3L, SFPQ, IGFL2, ACADVL, CCDC159, HGH1, ZFYVE1, ELL2, C9orf72, DDX21, OAS3, PSMG1, GALC, GOLGA6L9, ESS2, PPM1N, KCNE5, PBX1, HYPK, ZNF337, SCRN1, NFAM1, E2F7, BAD, ALG1, IQSEC1, DCTPP1, SLC26A11, ERBB2, CFAP96, EFEMP2, ANKRA2, ARGLU1, LIMS2, BDKRB2, SLC25A13, TMEM225B, ZPLD1, CFH, STK32C, MAFF, NCBP1, ACSF2, PRTFDC1, BDKRB1, TNNC2, DUSP18, S100P, KLHL18, MAPK9, PPP2R2B, DNAJB11, NBEA, CCDC42, FAM167A, TSLIG3A, MRTO4, FICD, MGAT1, NECTIN1, UCN, ZSWIM4, TMEM121, EIF1AY, TRPV2, YPEL5, ZSCAN25, AMY1C, ANKRD33B, ABL1, COX8C, TAPT1, STAR, CXCL11, RMP64, CAPN15, ATL2, BSDC1, BEST1, CCDC85C, BLVRB, NFKBIB, SLC2A14, UTP14C, LATS1, CTSW, CALHM2, SLA2, HECTD2, CCNG2, KHK, EXOSC3, USB1, PTPN20, PDE4DIP, UTP11, HSPG2, PTPRF, RSRP1, TIMD4, HHLA2, AK1, MAN1B1, PRF1, ANKRD28, FURIN, CD244, ACAP1, RANBP2, MAPK8IP3, MT-ND1, FBXL20, AUNIP, GOSR2, DQX1, TSPAN32, FYTTD1, CREBRF, CRACDL, CALB2, GATAD2A, EPB41L4A, TEX14, TRAPPC4, ATOSB, TCP11L2, PIK3R6, WDR77, ANAPC7, N4BP2L1, VILL, SGK1, PPP1R13L, FOSB, SRP19, MGAT4A, IL9, SUPT3H, DENND3, OR51E2, EBNA1BP2, RAD1, PHF20L1, HEBP2, ESCO2, TK2, CD96, PPHLN1, CERCAM, HNRNPAB, SVIL, TSHZ2, CHI3L1, ISG20, CACNA2D4, ATAD3C, RAB11FIP5, P2RY8, LRRC75A, DDX39A, NUGGC, MXD4, FLAD1, ARID5A, TSEN2, EMC8, NUDT14, CDK2AP2, PASK, THEMIS2, CDKN2D, DNAJA1, ZBED11, NIPSNAP1, RRP15, IRAG2, TOGARAM2, CFAP20DC, MAPK6, BEND3, GFOD1, C12orf76, GLCCI1, TMEM256, ZC3H12A, MAGOHB, TP53I11, FBXO24, DDAH2, SLCO5A1, B3GALT4, PPARGC1B, ANKRD44, CIART, ERICH2, ECE2, CASP8, ZSCAN12, KIF1B, TGM2, GDPD3, TMEM74, PGPEP1, SPINK13, AMD1, CREM, RAB37, UFSP1, SIRT5, COL6A3, IGFLR1, ACP2, AP4S1, SPATA3, WDR33, ZNF395, LRRC66, OTUD6B, ALDH1L1, BMPR2, PHB1, EMP3, URB2, NUDC, PANK1, TRMT61A, SLF2, ALCAM, IGSF9B, DLGAP1, IDI1, PPID, GTF2I, RRP9, PRMT6, TMEM44, MIS12, ASIC1, PPP1R15A, NRN1L, TRIM34, DMRT2, DGAT2, NIBAN2, DHX9, CENPN, IGDCC3, THEM5, SIVA1, GLRX2, PTPRCAP, C1orf122, CCNB3, GGT5, DLX2, ZNF226, ADSS1, LCN15, SERPINH1, GADD45B, TMEM201, APC2, SIM1, SMIM1, DUSP10, ATP2B1, ABCB8, RFC3, GPR155, ETS2, TLR3, ZNF831, PMM1, SARDH, SOD2, ADCY4, CALCOCO1, SSTR2, IL11RA, ANO8, FHIP2A, NEXN, FBXL18, ZBTB32, SH2D2A, ZNF862, ANKRD36, KPNA2, FAHD1, SERPINC1, IL3RA, RTN4RL1, FAM3C, IDS, CRISPLD1, KRTAP19-1, PTPRN2, DPY19L2, HERPUD1, CTPS1, PDCD6, UMPS, KLF5, CPT1B, APBA2, ZNF35, CBLN3, NOP56, BACE1, RILP, DORIP1, ODAD1, RDH10, SLC16A1, PSMD1, SLC15A4, RNF103, CHST2, CXCL10, CHRNA5, LRRC24, RAPGEF3, COLQ, CDC14B, SH2B3, CHI3L2, SMAD6, CCT5, FIG4, NOLC1, CYP2D6, PRAM1, CHD3, TNFRSF10C, CAPS, GSC, IER3, NIFK, SYNE3, HEG1, ZNF789, SCLY, ZNF251, PGAP1, NR2F1, LRRC58, TRMT10C, NHLRC4, FBXO10, PALLD, CSF1, PSTPIP1, AGPAT4, TP53INP1, TRIM13, CSGALNACT1, RASA4, EPDR1, POLE3, DBN1, KLHL25, DUSP4, LTA, CALHM3, SGPP2, HSPA8, FDX2, ATP7A, ZWILCH, EIF1AX, IL18RAP, SGSM1, LGALS14, CHST4, NPHP3, CHORDC1, FANK1, ZEB2, BCL2L11, RBBP8, DNAJC9, REM2, PRMT2IP, TRAM2, SELP, CCDC197, TUBB4B, TUBA1C, KLF6, HGF, GEMIN5, MATN4, SLCO3A1, AMT, STARD9, DNASE1L1, NR1D1, ITGA4, ADAM8, GAS6, MYT1, NCAPG, STRC, OSBPL7, LYAR, RRAD, TNXB, DDX20, AHNAK, GPATCH4, FOXD4, RORA, CCL4, TNFRSF6B, COL15A1, CDC6, WNT10B, RAD54B, SDF2L1, MAPK11, MTERF3, MXRA7, JSRP1, RDH8, NAA50, LDB2, HOOK2, MYLK4, BAZ1A

Column: Table_1.xlsx-UP-Unnamed_1
Genes (641): RAD1, TIMM8A, GAR1, SMIM13, SAXO6, LTV1, LAT2, FDX2, SYNCRIP, CCT5, OR10C1, EPDR1, ZC3H12A, BRI3, GLRX2, SPATA33, THNSL1, WNT10B, IL18R1, ZNF316, SRM, EBNA1BP2, FUBP1, SVIP, TUBB, RBM15B, SOAT1, STXBP5, KRTAP19-5, NEXN, CCL20, YES1, RPP30, NPAT, SLC27A4, NFKBIB, NUDC, RASL10A, UBIAD1, A2M, GCH1, TIMM17A, KIF1B, CTSE, ALG1, B4GALNT1, CBX2, CXCL9, CLCN5, PHB1, LRRC59, HAUS3, HYPK, LARGE1, ZFHX3, ZNF286A, CHI3L1, TAL2, UTP15, CDK5R1, RBM38, LCTL, SLC25A13, PRAG1, HSPA4, LYAR, ABCD3, PTPN20, DNAJC10, NCAPG, RRS1, PCDHGC5, NRIP1, TUBB8, ANKRD33B, IGDCC3, PPHLN1, DIS3L, ADAT1, HOMER1, SKA3, HSPE1, ADI1, MFAP3L, UMPS, PRDM8, LYSMD2, HIGD1A, DCBLD2, WTAP, E2F7, PPID, DNAJA1, TNFSF14, RFC3, BACH2, UTP11, TELO2, KLHL18, IL13, CXCR5, SOD2, FANCD2, CCDC85C, KRAS, UQCRB, KPNA2, SEL1L, RPS4X, CDC42EP2, RILP, TMEM158, USB1, RAB7B, ERICH2, BMPR2, GOSR2, CHST4, STAR, PPARGC1B, CDC25A, DNAJB11, MGAT2, JAG1, SCLY, TLCD1, SLC25A44, MIA, MAPK9, PHLPP2, UFSP1, CHAC2, EXOSC4, NR2F1, KHK, CCND3, SLC35B1, TFRC, POP1, CDK2AP1, CXCL11, SKA2, TSFM, FICD, MCMBP, TSEN2, NAV2, CIBAR1, NFKB1, MREG, MAGOHB, DDX20, COA7, CGREF1, UTP18, FDCSP, TMEM33, UPP1, SLBP, PSMC4, MRM1, ENTPD7, BCAR3, SEC23IP, METTL21A, PDIA3, ALCAM, UTP20, MUSK, TST, MARS2, ATAD3B, CCT6A, UTP14A, WASF1, PNN, CALB2, ERVMER34-1, HSPH1, SDF2L1, FANCE, FBXO10, CR2, CTPS1, NKIRAS1, CSE1L, ABTB2, OR6K2, TARDBP, MSTO1, POLR3K, CTBP2, FYTTD1, PUM3, STIP1, H3C15, ERI1, GFM1, TSN, POLR3H, RNF213, TSLIG3A, STIMATE, SELP, PRPF19, BDKRB1, GATAD2A, NCOA5, TASOR2, TUBA1C, ALDH4A1, SGO1, TFAM, PUSL1, GXYLT1, CLOCK, MAVS, OSGEP, CD83, TP53RK, SLCO3A1, ZC3H8, HSD17B7, INSIG1, MRTO4, CD109, DHX9, TNIP3, RCC1, FBRSL1, NNAT, SELENOI, FAM120C, RRP36, NDUFC2, GFOD1, IER3, PIGW, OR3A3, CCL3, SAR1B, ZNF618, EPOP, SUV39H2, DGCR8, PAQR3, RABEPK, IBA57, AHSA1, TMEM217, FOXD4, LSR, MYBL1, ORAI1, CDC45, SIRAL1, ATP2B1, FGFBP3, MAP3K20, RPUSD1, TUBB2A, CCL4, PNO1, TDG, ABCB8, METTL1, HNRNPU, SIVA1, OTUD6B, TRIM36, IDI1, ATL2, KLF5, SLC43A2, WDR77, PPM1F, SPOCD1, CDK2AP2, EIF2B3, PKD2, RASGRP4, SFXN2, HGH1, RRP15, RRP1B, NDUFAF4, BAZ1A, TNS1, PSME3, E2F3, NIFK, GON7, SLCO5A1, DIDO1, TMEM229B, TLR3, TMPO, FLVCR2, ZNF367, ETF1, FAR1, LCMT2, RASSF4, SLC4A8, VPS53, CSF1, TUBB4B, TMCC2, PPRC1, CAPN15, KRTAP19-1, UTP14C, DNAJB1, S100A16, CHST2, DNLZ, OAS3, RBBP8, SURF2, TRAF1, LUZP1, KBTBD8, SH2B3, HMGB3, DNAJC9, CHRNA5, AP4S1, CYCS, ATG10, SURF6, ZNF280B, POU3F3, CHORDC1, FLT3, CCNE2, OR51E2, NECTIN1, PANK1, TCP1, MAP7D3, SCAF11, SLC6A4, ZNF578, TRIM6, AMOTL2, LRR1, TMEM165, TIMM8B, FAM3C, QRSL1, BCL2A1, WDR62, NUCLEOLIN, NABP1, RAD54B, RPS26, ODC1, GPR37L1, RIOX1, ADCK1, NAA50, RFK, CSKMT, PRTFDC1, FAM222A, CHI3L2, KCNE5, FRMD3, ECE2, FAM111B, RRP9, CDR2, HSPA1A, EIF3J, CCDC85A, CLSPN, CENPN, AUNIP, G3BP1, ZFY, VAPA, HNRNPAB, EIF1AX, DDX21, EXO1, MRPL1, TMEM97, SLC39A14, HDAC2, AGAP3, MTERF3, RMI1, USP36, FOXK2, PSMD1, SZRD1, CDC42EP4, GPATCH4, CXCL3, G0S2, CCDC117, LTA, LARP4, DBT, PRMT6, GEMIN5, IL18RAP, MFSD12, IL6, TRMT10A, FLVCR1, ZSCAN12, SLC16A7, SLA2, ZNF326, BDKRB2, PSMG1, VAV2, IL6ST, BCL2L11, ELOB, ZNF614, SLC25A33, FKBP5, HEG1, GRK5, CXCL10, EHF, TRNT1, MOB3B, MFSD2A, MRPL20, ATAD3A, ZNF594, ABCC4, NEK6, SLC1A3, JADE1, RDH10, HMGCS1, COLQ, NCBP1, SEH1L, ATAD3C, CHKA, EHD1, AMMECR1, KLHL25, ESCO2, MYLK4, SFPQ, ESS2, MAPK6, ZBTB21, GMNN, GUCY1A2, STARD4, CDC6, ZMPSTE24, DLX2, NDUFAF6, CISD1, ARHGEF35, MCM10, GOLM1, KPNA4, SOCS2, SPC25, NANP, DMRT2, SERPING1, ZNF35, HIVEP3, ZBTB8A, RABGGTB, NTRK2, BCL11A, NOP2, USP46, NAA38, CHUK, IL27, HSPA8, FOXO1, UBE2E3, GPRASP3, EXOSC3, MPV17L2, SLC37A1, FBXL18, CD244, TEX30, SPAG1, AFG2A, SPRED1, TNFAIP2, EOMES, RBM19, TNPO1, TMEM74, STEAP3, B3GALT6, UBQLN1, CCL1, CREM, HHLA2, CEBPB, BOP1, HECTD2, RRM2, EMC8, FXN, SGPP2, ILKAP, FAHD1, PDSS1, AIRIM, RDH8, EARS2, DAG1, MSI2, GCNT1, MCRIP1, GPR84, TNF, NOLC1, C1orf122, DDIAS, RANBP1, CCDC86, XRCC3, CARD6, PTAFR, TCOF1, RAB9B, ABHD3, LRWD1, CEND1, CCNQ, GPATCH2, POLE3, CCL3L3, SFMBT1, RWDD4, WDR89, RTN4RL1, HNRNPM, TRAPPC4, GALNT7, BEND3, PEA15, TRIM13, SRPRB, KLRG1, NOP56, HERPUD1, TIPIN, GINS3, ZC3H14, RAB5IF, SERPINC1, HSPA4L, DOCK10, RXYLT1, TNPO2, EHHADH, CRK, ISG20, IL7R, RANBP2, EIF1AY, ANAPC7, CMTM6, URB2, FEN1, SACS, SSTR2, ASPH, SERPINF1, SNTB1, TTC28, KPNA7, POU3F1, SERPINI1, TMEM201, TRMT10C, SLC2A6, HYOU1, DHRS2, TRAPPC10, DDX39A, RPL27A, TSC22D2, CAMTA1, NOP16, UBTF, FIRRM, DCTPP1, THBS3, ACP2, SLC36A1, MITF, SLC5A6, GADD45B, POLR3B, LRATD1, C4BPA, DNAJC3, AMD1, NOL11, TMEM170B, DCLRE1B, GPR15, MIS12, DNAJB6, AIMP2, GINS4, FLAD1, CC2D2A, CRISPLD1, KCNK10, DKC1, ADNP2, LRRC75A, BCL2L1, LRRC58, SERPINH1, BMP2K, HMGCR, PPP6C, TRMT61A, TOMM40, TRIM24, SRP19, ITGA4, TSR2, KCNK5, PCNA, ZNF202, ZWILCH, PRMT2IP

Column: Table_1.xlsx-DOWN-Unnamed_1
Genes (703): DDAH2, SGSH, ADSS1, GPNMB, C1QTNF6, PLXNB3, NFAM1, SFXN3, ARHGEF17, DNAJC4, ZSWIM4, ITGAX, BICC1, REM2, XYLT2, SLC22A15, FANK1, PLAG1, IGFLR1, IL10RB, GALC, KRTCAP3, PIK3R6, TSHZ2, PAQR6, TMOD1, PTPRM, FRMD4B, ELL2, PFKFB4, PARP3, MMP24OS, MGAT4A, PDIA2, ZNF251, PRRT2, PIP5KL1, CD274, STX1A, TMPRSS9, MXI1, AMT, TTC21A, TGFBI, SEMA4B, PDE4DIP, LPAR6, FAM53C, GMFG, ATP2B2, GEMIN8, LRRC24, TOGARAM2, PHYKPL, IFT140, PGAP1, MAPRE3, PRF1, BIK, RRAD, TSC22D3, RAPGEF3, LUC7L3, HOOK2, ADGRB2, RTN3, TMEM225B, ATP9B, CFAP263, TUB, MVP, MT-ND2, OVOL1, RSRP1, CHD3, POLD4, MBNL2, SYNE3, ANKRA2, ZBED2, ARHGEF10L, BBS4, HDC, SLC26A6, SLC22A11, CASP8, SUPT3H, NIPSNAP1, ANK1, GIMAP1, CHD2, GZMB, ZMYND12, ZBED11, PDGFRB, DUSP18, CD96, LOXL3, CFAP96, CPT1B, CDKN2D, UTRN, UNC5CL, EVL, TAGLN, KIAA1217, AOAH, GSTM2, OSCAR, CDC14B, JPH2, CDC14C, STARD9, MICAL1, GCSAM, HCFC1R1, SGSM1, RALGAPA2, P2RY8, MAST4, MBP, CACNA2D4, B3GALT4, CLU, SYCE3, HDAC6, SLC2A14, PTPRD, MGAT1, AHRR, SEC16B, ZMYM2, ALDOC, ADGRD1, LCN15, TNFRSF10D, GTPBP2, NCR1, ID1, TBC1D3C, GLCCI1, TRIM34, MYBPC2, GAS6, GTF2I, NUDT14, R3HDM2, S100P, B3GNT9, CDH23, ANKRD44, SYT8, DQX1, GTF2IRD1, HSPG2, MR1, CIART, SVIL, EMP1, IL1R2, DHDH, DAB2IP, NUGGC, THEMIS2, METTL27, SH2D3C, GPR20, CSGALNACT1, ARHGAP19, N4BP2L1, TNNI2, DNASE1L1, RAB11FIP5, ALDH1L1, LGR4, DPY19L2, ZNF362, CFH, TMEM51, INSIG2, SYNPO, LOC728743, HDAC10, SMAD6, CCDC159, SH3TC1, TSLIG3C, PMM1, CCNB3, ARVCF, ISLR2, CEP152, LATS1, GLI4, HMBOX1, PGPEP1, CBLN3, PPM1N, COL7A1, PPM1M, ZNF337, MAB21L4, TMEM244, PLEKHH3, ATP2B4, CCDC146, TNFRSF6B, MRC2, ZFYVE1, NKG7, CIMAP1C, SCARA5, TP53INP1, SYTL3, MYOM1, ICA1, EMP3, ZDHHC17, ANO8, MST1, PEX5L, PKP3, CYP2D6, ING4, PIGZ, ABL1, PTPRC, PLAT, UCN2, DUSP10, MEF2D, RUNX1, C2CD2, COL27A1, P2RX5, COX8C, PCOLCE, LDB2, CALHM3, KCTD3, PPP2R5B, LBH, PRDM1, SMKR1, CKB, TMEM121, OR52N4, SLC67A1, MYO18B, RNF112, ITK, TRERF1, LYZL1, YPEL5, BAD, COMP, GBP2, IKBKB, C1QTNF12, PRR5, COL6A3, FAM167A, RTN4R, MYT1, CRIP1, TRIO, METRNL, C11orf71, CALCOCO1, ENPP2, TCP11L2, ARPC4-TTLL3, ZNF532, TSPAN4, C8G, PTPRF, AKNA, BACE1, FJX1, SAP25, RNASE4, PGPEP1L, ZNF224, TRAM2, MOSPD3, SREBF1, LEMD1, MAN1B1, SLC15A4, NME9, LIMS2, HGF, C12orf76, NHLRC4, MUC1, TRIM38, RNF213, NCF1, SIRAL2, MT-ND1, UAP1L1, RTN2, NACC2, RORA, DBN1, SYTL2, OASL, TGM2, JMY, SLC25A35, IGFL2, MROH1, DCSTAMP, FBXO36, DRD2, DAAM1, SH3RF2, RMP64, GPR183, LMNTD2, ZSCAN25, SAMD10, LPAR2, SH2D2A, LRRC27, ZPLD1, CCDC121, FURIN, TRPC1, PPP1R15A, OBSL1, ITGA9, PDCD6, HEBP2, OR4D6, TET2, TP53I11, YPEL2, GOLGA6L9, TTC34, NRN1L, SLC25A23, SIM1, HBEGF, UCN, BSDC1, RDH5, BLZF1, IL7, NFATC1, SMIM1, RASA4, ZEB2, TNFRSF10C, AHCYL2, ADCY7, CIMAP1B, FBXO24, THRA, APBA2, SH2D6, EDN2, CCDC3, ATG16L2, DDHD2, SENP7, MXD4, TIMD4, EPB41L4A, DMBX1, GSTA4, MATN4, FLOT1, EPS8L2, AKR1C1, DORIP1, KLHL6, ARAP3, DNAH6, IQSEC1, RCAN2, TNNC2, IL3RA, HILPDA, TMC6, COL15A1, FOS, SARDH, CFI, UBE3A, PSTPIP1, CABP1, TREM1, TSPOAP1, TMEM44, BCKDHA, IRAG2, CPXM1, MYO7A, DUSP4, WHRN, COL16A1, NLRP1, VGF, CCDC88B, ACVR1C, SIRT5, ORAI3, MICAL2, ODAD1, HSF4, FBXL8, PDE2A, GIT2, ARGLU1, ANKRD36, ZNF789, ELK3, SPON2, ZFP42, AGER, SLC16A1, AK1, ICAM3, MTSS1, HBP1, TSPAN32, OGA, PHF20L1, RAB26, TK2, STING1, DSCAML1, TNNC1, C19orf38, LRP1, CRACDL, BTBD2, TMPRSS6, DUSP16, LEPROT, PTPRCAP, PRPF40B, PPP2R2B, MYLIP, BEST1, SH2B2, ATP8B4, ZBTB32, MGAT3, THBS4, CFAP20DC, PHF21A, QTGAL, SYT1, STK32C, ARID5A, KLF6, PER1, TNXB, IFITM10, CTBS, FAM229A, ITGB2, MYCBPAP, TLE6, DDIT4, PTGIR, ETS2, MAPK11, SPATA3, RAB37, FHIP2A, PANX2, PJVK, TEX14, TRPV2, PRSS53, MAPT, MYH7B, SCRN1, SMARCD3, ADCY4, CATSPERZ, TBC1D3B, FAHD2A, ATP7A, WDR33, DHX58, CLEC3B, VASN, PPP1R13L, VILL, PASK, CAMK2B, HSD11B1L, ENO3, FIG4, CTSK, DENND3, IGSF9B, NINJ2, RNF103, KRT86, LOC728392, C2orf92, IRF9, ZNF226, PTK6, DLGAP1, SPARCL1, ADAMTS13, ACAD10, APC2, TPTE, NIBAN2, CXorf65, SPTBN4, SPINK13, IL1RAP, ALDH6A1, ARID5B, LMTK3, GOLGA8A, ITGA3, GGT5, BLVRB, LYRM9, CNTRL, LDHD, IL31RA, ANXA11, DGAT2, TCEA2, ALG13, OSMR, CYTIP, CNTNAP5, MYO15A, PABPC1L, TMEM239, MAFF, IL11RA, DHRS1, TENM2, OTOGL, ZNF395, LAT, AMY1C, ANKRD28, CSRNP1, AFMID, DYNLT1, U2AF1L4, AHNAK, RSPH3, PRR5-ARHGAP8, REEP6, TNFRSF11A, NRN1, PTPRH, LDLRAP1, CAPS, PCBP3, FAXC, PLEKHA5, ZFYVE28, USH2A, HIPK2, AGPAT4, ASIC1, MYO1G, CCDC191, GREB1, ACAP1, SELPLG, SLC2A3, PDE4D, OSBPL7, PTPRN, BCAT1, FES, GDPD3, POLI, TENT5C, BLK, FAM13A, HEMK1, CCNG2, ABLIM2, MTNR1B, NBEA, IPCEF1, VWA5A, IDS, FOXN4, SPATA31E1, PRAM1, ADAM8, ITPKB, MON2, SLC48A1, MAGIX, CFAP45, ZNF862, THAP2, MXRA7, ZFP36, GSDMB, ITGAL, SEMA3B, PTPRK, PTCD3, GRIN2A, KCNH2, PBX1, FOSB, PPP2R5C, DYSF, CBX7, JSRP1, STMN1, LY96, IL9, ACADVL, ARF3, PLEKHN1, NMNAT2, FBXL20, CBFA2T2, UBE4B, ATOSB, RDM1, EXD3, LRRC66, SGK1, CREBRF, TAPT1, LGALS14, PALLD, TSPAN9, WIPF1, PLIN4, DPEP1, S100A14, P2RX7, THEM5, ZNF831, GHRHR, CCDC42, PCSK4, EFEMP2, MAPK8IP3, FAM228B, PABIR3, REC8, PDE4B, STRC, STK17B, TFPI, PLIN5, TEK, HELZ2, ERBB2, MZF1, CACNA1C, RAP1GAP, NPHP3, LAPTM5, TNFSF12, ANG, ANXA2R, CTSW, SPAG4, PTPRN2, UVSSA, PURG, TMEM8B, CCDC197, KIF5A, PLAUR, C9orf72, NR1D1, GSC, CALHM2, CERCAM, SLC26A11, ABCA2, SLC25A27, LGALS2, P4HA1, SLC44A2, CCN5, SLF2, ACSF2, CBLB, GPR155, LZTS3, FBXO32, TTYH2, ANKRD36B, TMEM256, PAN2
